Paper: PMC10202926
Source: Rummagene, which extracts columns of genes from supplementary tables. Genes are given as human symbols even where the study used another organism, and not in the table's order.

Column: 41525_2023_352_MOESM3_ESM.xlsx-Sheet1-Unnamed_4
Caption: After such analysis (Supplementary Table **4**)  Supplementary Table 4
Genes (43): ARSG IFT172 COL11A1 COL9A2 PRPF8 EYS PDE6C SCLT1 MERTK VPS13B RP1 PROM1 CERKL PRPF31 ABCA4 IMPG1 TUBGCP6 IMPG2 FSCN2 HK1 PRPF3 TSPAN12 WHRN CRX RPE65 PDE6B RHO RDH12 USH2A ARHGEF18 CHM CDHR1 BBS2 LRP5 ADGRV1 IFT74 CACNA1F CRB1 CEP290 BEST1 PHYH RPGR RS1

Column: 41525_2023_Article_352.nxml--Gene
Caption: One hundred and ninety-four previously unreported variants (43%) were identified in our cohort; with **1**  Previously unreported disease-causing variants in our cohortMKKSPCAREPDE6APDE6CPHYHPROM1PRPF31PRPH2REEP6RHORP1RP2RPE65RPGRRPGRIP1RS1RTN41P1TSPAN12TTC8TTLL5TUBGCP4TYRUSH2AVPS13B
Genes (35): BBS4 CRX GPR143 ARSG IMPG2 MYO7A CEP290 CACNA1F AHI1 MERTK FAM161A ARL6 COL18A1 BBS7 ABCA4 COL2A1 KIF11 IFT172 CNGB1 EYS AGBL5 KCNV2 IMPG1 ADGRV1 CHM CRB1 BEST1 ALMS1 MAK IFT74 CWC27 HGSNAT FRMD7 CDH23 CDHR1

Column: 41525_2023_Article_352.nxml--Gene_1
Genes (23): PDE6A PRPF31 RPGRIP1 TTC8 PROM1 RP1 TUBGCP4 RP2 TYR USH2A PCARE MKKS RS1 REEP6 PDE6C RHO RPE65 TTLL5 PRPH2 PHYH RPGR VPS13B TSPAN12

Column: 41525_2023_352_MOESM2_ESM.xlsx-Hoja1-Unnamed_2
Caption: Seven hundred and fifty-six patients (98%) had inherited retinal diseases (IRD), and the remaining **1**  Supplementary Table 1
Genes (86): CYP4V2 CRX PHYH KIF11 ARL6 MAK GUCY2D RLBP1 BEST1 PDE6A OCA2 BBS4 CERKL USH2A ARHGEF18 NR2E3 RP1 CDHR1 RS1 BBS7 WFS1 MYO7A PROM1 FZD4 CWC27 IMPG1 VPS13B TYR IFT172 RP1L1 CNGB1 RP2 BBS2 TCTN3 GPR143 REEP6 EYS CLRN1 TTC8 PAX6 TUBGCP4 CACNA1F PRPF8 PCARE ALMS1 ADGRV1 PRPF3 PDE6C HK1 RPGRIP1 CRB1 ABCA4 PRPH2 RDH12 HGSNAT CDH23 OPA1 PDE6B TTLL5 IQCB1 CNGB3 TSPAN12 KIZ MKKS IMPG2 NMNAT1 CHM ARSG FAM161A LRP5 PRPF6 IFT74 KCNV2 RHO AGBL5 RPGR COL18A1 MERTK SNRNP200 PRPF31 CEP290 AHI1 BBS1 RPE65 COL11A1 COL2A1
